Paper: PMC8002250
Gene lists read by software from the paper's tables and supplementary files (Rummagene). Names were converted to human gene symbols, whatever the organism studied; row order is not kept.

Column: diagnostics-11-00532.nxml--Disease
Caption: immune malignancies, even if there is still no clinical evidence about this (Figure 4). **Table 4**  Immunodeficiencies with lymphoproliferationFAS FASLG CASP10 PRKCDFOXP3PIK3CD PIK3R1STAT3CTLA4LRBA
Genes (6): WAS, FOXP3, XIAP, CYBB, IKBKG, MAGT1
